Gene lists read by software from the paper's tables and supplementary files (Rummagene). Names were converted to human gene symbols, whatever the organism studied; row order is not kept.

Genes (8): C6, C9, C4A, C7, C5, C12orf57, C2, C3
Column: jao-2017-00178.nxml--Subject
Caption: criteria generally provide high performing CI subjects with tightly controlled etiological and cognitive factors. **Table 1**  Individual CI subject informationC1C2C3C4C5C6C7C8C9C10

Paper: PMC5784366
